Paper: PMC11335500
Source: Rummagene, which extracts columns of genes from supplementary tables. Genes are given as human symbols even where the study used another organism, and not in the table's order.

Column: Table_1.docx-0-Gene
Genes (5): GAPDH MTF1 SAT1 SFTPD TXN
